Paper: PMC9000988
Gene lists read by software from the paper's tables and supplementary files (Rummagene). Names were converted to human gene symbols, whatever the organism studied; row order is not kept.

Column: Table2.XLSX-Lasso_features-Supplementary_Table_2_List_of_features_obtained_from_LASSO
Caption: Click here for additional data file
Genes (186): ABCG1, ACAP3, ACP2, ADAM19, ADGRD1, AGMAT, ANKRD13B, ANO7, ANXA5, APOC2, ARSJ, ASPN, BACE2, C18orf54, C19orf44, C1QTNF3, C1orf21, C3orf52, CA5B, CAV2, CAVIN1, CCDC136, CCDC8, CCDC89, CCL3, CCL4, CD24, CENPT, CEP135, CHDH, CHIC2, CLDN1, CLEC3B, CMYA5, CNOT7, COA1, CPZ, CYP1B1, DBX2, DDIT4, DNASE1L2, DNASE2, DOCK11, DSEL, DYRK3, EEF2KMT, EIF5A2, ELMO2, EMID1, ENOX1, EPHA7, ERBB2, EVC2, EXOC1, EYA2, FAF1, FBLN1, FHL2, FIP1L1, FLRT3, FOXN2, FZD7, GCNT1, GGT7, GPC4, GSDMD, HECTD3, HEXD, HNRNPH1, HPS6, HS1BP3, IL10RB, IL17RC, ISLR, ITGA2, JMJD8, KCNG1, KCTD15, KITLG, KLF8, KRABD2, LACC1, LACTB, LAMA2, LGR4, LSS, LTBP2, LY75, MAFB, MAST1, MATCAP1, MKRN3, MMAA, MMACHC, MMD, MPV17L, MTMR11, MTMR7, NAAA, NAALADL2, NEK8, NEXMIF, NFAM1, NLRC3, NT5E, OAS2, OAS3, PABPC4L, PAQR5, PCDHGA10, PCDHGA2, PCDHGA6, PHKA2, POLE4, POPDC1, PPP2R5C, QSOX2, R3HDM1, RAB32, RAB38, RAP2A, RASGEF1B, RETSAT, RIC8B, RIGI, RIPK1, RNF135, ROR2, RPL7, RPS6KA3, RUFY1, SAPCD2, SDCBP, SEC24D, SEC61G, SECISBP2, SFRP2, SFT2D2, SHE, SHISA9, SLC16A1, SLC16A2, SLC16A4, SLC17A5, SLC25A43, SLC2A10, SLC35A2, SLC39A8, SLC41A2, SLC45A3, SLIT1, SMAD7, SMPDL3A, SMYD4, SNX21, SRPK3, SRSF12, STAT1, STRAP, STS, SUCLG2, SUDS3, SYCE2, TCEAL9, TFG, THSD1, TICAM1, TMEM163, TMEM47, TRIM59, TUBB6, TUBGCP5, TXNDC11, VAPB, YY2, ZFHX4, ZFP14, ZHX3, ZKSCAN3, ZMPSTE24, ZNF235, ZNF273, ZNF320, ZNF536, ZNRF2, ZSCAN32

Column: Table2.XLSX-Lasso_features-Unnamed_7
Caption: Click here for additional data file
Genes (400): ABCA3, ABCC4, ABCF1, ABCF3, ABHD16A, ADAMTS16, ADAMTS17, ADARB2, ADCYAP1, ADORA3, AFF1, AFF2, AGAP3, AHRR, AKT1, ALDH3B1, ALK, ALKAL2, AP3D1, ARAP1, ARAP2, ARFGAP1, ARHGAP40, ARHGAP44, ARHGEF10L, ARHGEF25, ARHGEF7, ARID1B, ASGR2, ASPG, ATAD3B, ATRNL1, ATXN7L1, BAG5, BANP, BET1, BMP4, BRDT, C10orf53, C1orf159, C6orf89, CA13, CADM2, CARS1, CASP1, CCDC85A, CCDC86, CCR6, CCT4, CD300A, CD37, CDH15, CDHR1, CDK8, CDKN1A, CELF5, CHD6, CLCNKA, CLNK, CNMD, COL4A1, COQ10A, CPO, CPXM2, CRTAC1, CSMD1, CTU1, CUX1, CXCL12, CYP26C1, CYP2W1, DAAM1, DAGLA, DAPK1, DCHS1, DCHS2, DDO, DEFB116, DEGS2, DIP2C, DNAJC6, DNMT3A, DOK7, DRAXIN, DSCAML1, DST, DUSP23, DYNLL1, EDARADD, EDNRB, EEF1A2, EFNA5, EGFL6, EGFL8, EHMT1, EML2, ENPP6, EPC2, EPDR1, EPHA1, EPHB6, ERAP2, ERBB2, ERICH5, ETS1, ETV3L, EVA1A, EVI5, EXOC3L2, FAM161A, FBXL15, FCHSD1, FCSK, FES, FGF13, FGF3, FGF5, FGFR2, FILIP1, FKBP5, FKBPL, FOLR1, FOSL2, FSTL4, GABBR1, GABRE, GALNT17, GALNT9, GBE1, GBP1, GFRA1, GIPC3, GJB6, GLCCI1, GMIP, GNA15, GNMT, GNRH2, GORAB, GPAM, GPC2, GPR62, GPX4, GRHL3, GRIN2A, GRK5, GRTP1, GSS, GUCY1A1, GXYLT2, H1-1, HAPLN1, HAPLN3, HCRTR1, HELT, HELZ2, HLA-DQB2, HLX, HOXA10, HOXA9, HOXB3, HS3ST6, HSPB8, IFIH1, IGDCC3, ING5, INPP5A, IPCEF1, IQGAP3, IQSEC1, IRAK3, ITGAD, JAKMIP3, JPH3, KBTBD2, KCNB2, KCNIP2, KCP, KCTD14, KIAA0040, KIF6, KLB, KLF14, KLF6, KLLN, KNDC1, KRT8, KSR1, LETM2, LHFPL2, LIFR, LILRB2, LONP2, LRP5, LRRC27, LTBP3, LTF, MACF1, MAFB, MAGI1, MAML2, MAP4, MAP4K5, MB21D2, MC2R, MCEMP1, MCF2L, MCM7, MEIS2, MELTF, METTL13, MICA, MKRN2, MLLT6, MNAT1, MOB3C, MOV10, MRAP, MRPS14, MS4A15, MTA1, MTO1, MYBPHL, MYL12A, MYLK4, NDST4, NECAB2, NFASC, NFATC4, NID2, NINJ2, NLK, NNT, NOTCH1, NR2E1, NRSN2, NSUN7, OPCML, OR11H6, OTUD3, P2RY6, PACSIN1, PALM, PARP14, PCBP3, PCDHB2, PCDHB7, PDE10A, PDE4B, PDZD7, PF4V1, PIK3CD, PIP4K2A, PIP4K2B, PITRM1, PKD1, PKDREJ, PLA2R1, PLD1, PLXNA4, POT1, PPP1R17, PPP1R9A, PRKAG2, PRLR, PROSER2, PROX1, PSMB3, PTCH1, PTGR3, PTPN14, PTPRU, PTPRZ1, PXK, PYROXD2, QSOX2, RAB3B, RAMP1, RARRES1, RBFOX3, RBM28, RBM4, RBM43, RBM47, RBP3, RCOR2, RFFL, RGR, RIMKLA, RNF135, RNF34, RPH3AL, RPL28, RPS6KA2, RPS6KA4, RREB1, RSPO4, RXFP3, S100A10, SCLY, SCRT2, SDK1, SELENOP, SEMA3B, SEMA4C, SETD1A, SFXN5, SGK1, SH2B1, SHANK2, SIRPA, SLC13A5, SLC29A4, SLC39A11, SLC39A4, SLC4A9, SLCO3A1, SLIT1, SLIT2, SLIT3, SMAD3, SMIM24, SMU1, SNRPA1, SOCS2, SOCS3, SPATA2, SPEF2, SPINT1, SPINT2, SPON1, SRRM3, SSC4D, ST6GAL2, STX7, SWAP70, SYNCRIP, TAAR6, TAF7L, TAFA2, TBC1D16, TBC1D2B, TBC1D9, TBR1, TBX2, TBX5, TBXAS1, TCF20, TCF21, TCF7L2, TENM2, TENT4A, TESK1, TEX29, TFDP1, TIMM50, TK1, TLN1, TMC2, TMEM121, TMEM132E, TMEM144, TMEM200B, TMEM255A, TMPRSS11E, TMT1A, TNFRSF12A, TOLLIP, TP73, TPO, TRIB2, TRIM75, TRNAU1AP, TTC22, UBE2H, UBE2Q1, USP6NL, VARS1, VIM, VIPR1, VWA5A, VWA7, WDR86, WLS, WNT9A, WWTR1, XXYLT1, ZBTB40, ZCCHC2, ZDHHC12, ZFAT, ZFR2, ZNF221, ZNF226, ZNF350, ZNF433, ZNF672, ZNF69, ZNF841, ZPBP

Column: Table2.XLSX-Lasso_features-Unnamed_11
Caption: Click here for additional data file
Genes (67): ANP32A, ANXA5, AP2M1, ATRNL1, B9D2, BIRC3, CAPN1, CCT6A, CDC50A, CHMP1A, COMTD1, DDI2, DLX2, EGFR, ERCC6, F2RL2, GABRE, GJA1, GJB2, GJC2, GNB2, HDX, KCNG1, KIF5B, KLF8, LAP3, LETM2, MAP4K1, MCMDC2, MFAP2, NABP1, NCR3LG1, NEURL3, OLFM4, PARD6B, PAX8, PCDHB2, PDCD1LG2, PKDREJ, PSME3IP1, PSTPIP2, PTOV1, PTTG1IP, RAB11B, RAP2A, RHBDL2, RNF32, RPL13, RPL6, SDC4, SEC61G, SLC4A5, SMPD3, SRPRA, SRPX, STRA6, STXBP6, SYCE2, TFG, TMEM43, TRIM7, TRPC4AP, TUBB1, VDAC1, YBX1, ZFAND4, ZNF774
